Paper: PMC10917537
Source: Rummagene, which extracts columns of genes from supplementary tables. Genes are given as human symbols even where the study used another organism, and not in the table's order.

Column: ad-15-2-714.nxml-Table_1-Molecule
Genes (10): FXN, STARD7, CISD1, CS, ACSF2, VDAC1, DHODH, GPD2, FUNDC2, ACSL4
